Gene lists read by software from the paper's tables and supplementary files (Rummagene). Names were converted to human gene symbols, whatever the organism studied; row order is not kept.

Genes (6): F7 F3 F2 F8 F5 ATP5PF
Column: 12912_2025_Article_2922.nxml-Table_6-SE

Paper: PMC11895366
